Paper: PMC8252845 (part 34 of 57)
Gene lists read by software from the paper's tables and supplementary files (Rummagene). Names were converted to human gene symbols, whatever the organism studied; row order is not kept.

Column: mmc5.xlsx-TotalGO-Unnamed_263
Caption: Multimedia component 5
Genes (260): NR4A3, SLITRK1, MYC, BDNF, EPHA5, PAM, GPS1, CDK1, MTPN, HOXD8, DYRK1A, MN1, ARID3A, TLR4, CD151, TRAF6, GALNT7, SPRY3, AGO1, FOSL1, ATF4, ENG, CDKN2C, CDH2, CCN1, PAK2, KSR1, TRIM8, SUZ12, PTPN2, FZD5, BID, PIK3R1, CDC7, COX18, TSPYL2, SIRT6, GFRA3, STOML2, CLU, FOXE1, PAX8, RBBP8, MAP3K9, DVL1, IL12A, CASP8AP2, MXI1, MAP2K7, CPEB4, UBQLN1, CYLD, IRS2, CBX4, MAP3K12, MEF2C, CD276, SFPQ, RNASEL, FGG, BRPF3, GATA6, TP73, SH3GL2, ARL6IP5, FGFR3, MAP2K3, SMAD5, CEBPB, FZD6, THRB, JUN, NAIP, HDAC6, PRMT5, IKBKE, ACSL1, JAZF1, HOXA1, MEOX2, IGF1R, PKP4, GNA13, ID1, FMR1, PADI2, YAP1, RORC, ITCH, TRPS1, FASN, INTS6, ITGA6, UQCRFS1, IGFBP3, ZBTB11, PLAUR, HMGB1, ARHGAP19, TGM2, BCL2, TRIM32, KPNA4, HIF3A, MEIS1, AXL, SMN1, REL, ITGB3, CARD11, MAP3K5, PRKCB, S100A8, HNRNPU, BNIP2, BAP1, EN2, CDK3, PPARG, CACNB2, NR5A2, HOMEZ, SOCS2, PHLPP2, MYO1D, GSK3B, MMP14, RHOA, PRKDC, KLF15, FOXN3, TGFB2, DPYD, IKBKB, ERBB4, CREB1, PEA15, MGST2, IRF5, SYK, TBC1D8B, DMD, BIRC5, DDR1, ATF6, TLR7, TP53, XRCC5, PTGS2, ARID1A, SEMA4D, GNAI3, ARF4, ZFP42, ADAM9, CPT1A, CRTC1, LEFTY1, DLC1, HNF4A, PRKD1, TCF3, QKI, MTA2, SMAD1, KIF1B, GRB2, UPF2, ACTR2, FOXC1, CBLB, MAPK9, CTNNB1, IL6, ARNT, CTCF, IL10, H2AX, ANK3, RUNX1, AMOT, IFIT2, PTHLH, TP53BP2, ZFYVE9, PROP1, PPP2R2A, MITF, DMTF1, TAP1, BCL2L1, HDAC1, BMPR2, CRKL, MTOR, JUNB, TAF9B, DNMT3B, SIAH1, ACTG1, PRDM1, DEK, BACE1, CARM1, NOTCH1, PTEN, NOS3, MYLK, ESR1, GRIA2, RET, FCGR2B, BRCA1, RBL2, VEGFC, FLOT2, SOCS1, NR1H3, MCL1, GNAI2, JARID2, TCF21, NRP2, LIMK1, GPD1, RHOB, ELF4, SFRP2, DR1, E2F3, MYCN, PPARA, CSNK1A1, ITPR1, KLF12, RUNX3, SPRY1, ANXA2, PTPN1, IFNB1, COL1A2, UHRF1, UBE2I, RELA, GRM7, DUSP2, SRC, SP7, TERT, INPP5F, ELMO2, BNIP3L, ZIC3, NCOR1, YBX1, MCM2, PPM1D, SIRT7, ZBTB4, CD274

Column: mmc5.xlsx-TotalGO-Unnamed_264
Caption: Multimedia component 5
Genes (253): CPEB1, PIK3CG, NOS3, DYRK1A, FGFR1, COL4A1, FOXP3, CCNL1, MAF, SEL1L, PRDX6, PTPRO, EIF4E, PHF14, IL1B, NR4A2, SEMA4D, PRMT5, KLF13, YWHAG, FASLG, HIF1A, TYMS, MEN1, HNRNPD, PRKCZ, POR, TCF3, FZD5, SREBF1, HOMEZ, NOB1, CCNF, USP13, RHO, PTK2B, ADRB1, VCAN, E2F2, GSK3B, SPRY1, MTA1, MTUS1, TLR3, BACH1, TET2, SKP2, MET, SP1, AKT2, SLC2A4, TRAF7, VAV3, GLUL, JAK3, MTOR, SFPQ, FBN1, HOXA10, CREB5, GRB2, BTG2, STOML2, ADAMTS9, RUNX2, ADCY6, UCP2, TAF9B, RHOB, IGF1, PPM1D, GRM7, TNFRSF11A, CHUK, HSPA8, TOPORS, PTPN11, ERBB2, CCN2, CCL20, PAK2, PICALM, METTL3, ANGPTL4, BMP7, TFEB, FOXN3, LGALS9, DDAH1, CPEB3, CYBB, ABL2, MAPK7, CYP7B1, ZNF513, TNFRSF12A, GADD45A, FAM91A1, TBC1D2, TCF12, IL12A, ZNF561, SRCIN1, DEFB1, NPC1, PCBP1, CBL, HOXA9, ID1, WT1, E2F1, ZEB2, SMURF1, FOXJ3, CIT, IRS1, STC2, CCNT2, FZD3, ACTB, AIP, S100A9, HAS2, YES1, ABCB1, VIM, ATF4, PHLPP1, COPS8, FOXO3, HNF4A, PPP2R5E, RBFOX2, HIPK3, JAK2, ERBIN, ACSL1, KIT, ATF6, RORC, PCK1, RAB5A, PTGS2, MAP3K1, MYC, BMAL1, FADD, PRKCB, TWF1, PBRM1, RBL1, NCOR1, MAFB, PPARG, IL10, ACKR3, SHC1, PIM1, IMPDH1, SOCS2, NOD2, ARNT, PGR, NR0B1, BCL10, MASTL, FOXM1, BAMBI, AGTR1, EGFR, HMGB1, CLOCK, PTEN, WWP1, PRKAA1, CDC42, BMPR1A, MAP3K14, GATA6, HDAC2, MAPK3, PRKCE, IRS2, HIF3A, HRAS, SMAD7, MECP2, POU2F1, TNFAIP3, NR1I2, MYCN, MAP3K7, PSIP1, RHOA, FRZB, ATG7, TBK1, KLK6, NCAM1, RUNX3, NPNT, CDK6, ARHGEF2, SSRP1, IGF1R, MYB, NFIB, HDAC8, DLL1, CRTC1, GNAI2, NKX3-1, VEGFC, TP73, COL4A2, MYD88, ALDH5A1, CEBPB, CTNND1, MAGI2, SIRT7, CD40, PDLIM7, ZFYVE9, RAB18, FGFR2, ISCU, CD274, CCNA2, NR1H4, BECN1, PIK3CB, HDAC6, FXN, AKT1, ACVR1, PIK3R1, GSTP1, IRF5, ADAR, RPTOR, TNFRSF10B, KLF4, SRGAP2, ERCC8, IRF7, EZH2, TNIP2, PRKG1, FCGR2B, SMAD4, CBX4, TLR7

Column: mmc5.xlsx-TotalGO-Unnamed_265
Caption: Multimedia component 5
Genes (245): EEF2K, MAPK8, CLU, SPRY1, DR1, METTL3, MALT1, NAIP, LIMK1, NFKBIB, UHRF1, CXCL10, PRKAA1, FASLG, MAP3K7, BUB1, CAMK2G, HNRNPK, CDX2, HOXA9, TBXA2R, ABCC2, EPAS1, ARL15, ERBIN, TNK2, FZD5, DAPK1, FOXP1, SIRT7, SOCS3, CRTC1, GNAI3, SRC, PA2G4, KLF11, TERT, MAP2K1, KSR1, TP53, ID1, PPARG, ROCK1, CREB5, PLAG1, CDC42, MACC1, MT-CO2, DUSP2, PAK1, SEMA4D, DOCK4, ACTB, AGTR1, JPH2, PTX3, EYA1, ACTR2, BMPR1A, MAF, IKBKB, RAD50, ACVR1B, PRKCB, SKI, CXCL2, GLUL, IFT38, LDHA, GREM1, IRF7, NCOA3, BDNF, E2F1, ABL1, RASA1, GAS1, CYBB, HOXD8, AMFR, WNT3A, CCN2, COPS5, DRD1, AR, SGPP2, SHC1, GLI3, DNM1L, REST, FUT8, MAGI2, POR, FLOT2, SFRP2, CRKL, PIK3R3, EED, ARID1A, FKBP1B, EZH2, IKBKE, CCNE2, NPC1, IL6R, IRF5, ADAMTS6, ARID2, ATF6, ESRRA, MED13, DDR1, GCFC2, SFRP4, NEDD4L, NFATC3, CDK16, HOMEZ, TNFRSF12A, ARHGEF2, CD40, IFNAR1, ELF5, MEN1, PTPRD, SOX7, TCF21, COL3A1, CTCF, FEN1, MCM2, HMGB1, CALCR, DLL1, PDE4B, RPS6KA4, OSBPL6, TCF7, PDGFA, PBX3, GPR85, ERBB4, RORC, MSI2, ANXA1, LEF1, CHD4, BECN1, GDF5, TNF, PCNA, CDH2, FOXP3, NTRK3, MAP3K5, ZEB2, JAK2, PTK2, TNFSF11, FBN1, IGF2BP1, LCOR, MCAM, CASR, NR4A3, MAPK3, KIT, LLGL1, SLC2A4, HNF4A, BIRC5, TGIF2, PTK2B, PTPRO, MRE11, EPHA5, NOB1, PIK3CD, EGLN1, DEDD, IFI27, ERBB2, MSH3, SMAD2, PRKAR1A, HMGB2, SH3PXD2A, MAPK7, MMP9, INPP5D, IGF2, MYB, HIPK3, MSC, RTN4, FOS, TRAF3, CCL20, FOXC1, CD1C, MASTL, DNMT1, TRPS1, NOS3, INHBB, EIF4G1, TBK1, POU4F2, MEIS1, DUSP10, IL18, TNFAIP3, ARID4B, SIRT6, TGIF1, ESR2, PRKACB, TRIM24, NEFL, PTHLH, LEFTY2, ZFP42, TP73, RBL2, PAK4, S1PR1, GRM7, DAB2, SFPQ, IMPA1, TGFBR2, IQGAP1, BACH1, FGA, HSPA1B, INSIG1, FOXO3, PIK3C2A, MMP14, MECP2, CCNA2, MAP3K9, HMGA2, CLTC, TERF1

Column: mmc5.xlsx-TotalGO-Unnamed_266
Caption: Multimedia component 5
Genes (247): MTTP, RFX6, RHOBTB1, PRKCZ, ITGB3, CDH2, CHRM1, RASGRP1, SMAD7, POLR1H, ANG, FURIN, TNK2, PKN2, FADD, NPAT, CARM1, SOD1, FGFR1, PRDX3, CREB1, ATF6, SKP2, COL3A1, EGF, RAC1, GPD1, TRIM11, BDNF, YWHAG, E2F6, KCNH2, CDKN2B, SND1, GADD45A, CD274, CBX4, TP53, BAX, AGTR1, COPS5, ADAM9, IRF5, GATA6, CASP3, ABL2, CDKN2A, PRKDC, RHOA, NCKAP1, PCBP1, EN2, CASP8AP2, PCGF2, CASR, PAK4, CPEB3, ZNF248, E2F5, EIF4A2, DICER1, MATR3, FOXM1, ACTR2, HDAC6, AGO1, TYMS, PRDX1, EEF2K, PIK3CD, TP73, COL10A1, DMD, NF1, BMPR1A, HMGCR, IL12A, NFYC, SOX6, MYBL1, PRKG1, UBE2N, STAT5A, KREMEN2, SNAI3, TNFSF13, IFI27, NEDD4L, ACKR3, CARD10, CRKL, NFIA, BTK, RAD50, NEFL, AIFM3, RPTOR, CD40, SIX2, COMMD1, DUSP10, SKI, PIKFYVE, NPTX1, SPHK1, SHANK2, FGF8, HIF1A, ARHGAP26, EPHA2, FOXE1, AKT1, CAPRIN1, CCN2, SMAD5, GPC3, TNIP2, PRP4K, RELA, SPRED1, PDGFB, VAV3, KLK6, KAT2B, VCAN, DEDD, CREB5, BMF, CBL, ERN1, PATZ1, HPGD, PTPN9, ZNF513, PRKAA1, CPEB4, TCF4, PDLIM5, PIK3R1, NFAT5, ITGB1, ITCH, ELF5, FGG, BMPR2, MAP3K8, SLC11A2, BMP1, TFAP2A, PRKAR1A, PPM1A, IL17RB, NCOR2, AMFR, TRIM24, ROCK1, FOXP3, BGLAP, ANKH, CRIM1, PDGFC, MEF2C, NTF3, POR, ARF4, MTDH, EFNA3, GDNF, CCR1, GPNMB, POU4F2, TAF10, DGUOK, KDM3A, CYP8B1, MGMT, HTR2C, NR3C2, AKT2, RBBP4, RASSF5, SMAD1, TGFB2, TBC1D2, ABL1, MAF, TGM2, IGFBP3, GRB10, HUWE1, IMPDH2, ELF4, PRMT5, KLF11, BCL2L1, DAPK3, AXIN2, MCM8, MAP3K5, RAN, STK4, DUSP2, RAD23B, UHRF1, CRTC1, CXCL12, HNRNPD, PSAP, MECP2, NCOA1, CEBPB, ATR, PTPN2, SOCS3, PCBP2, FBXW7, TGIF2, TTK, HDGF, MAP2K7, MEF2A, TLE4, TGFBR2, DKK1, MITF, VEGFA, IMPDH1, JAK2, TRAF6, NKD1, RASSF1, PCK1, TDG, ESR1, BECN1, NTRK3, IKBKB, ARID1A, ROS1, MMP9, HRAS, TP53INP1, ASF1B, FAS, DLL1, BTG2, RAB5B

Column: mmc5.xlsx-TotalGO-Unnamed_267
Caption: Multimedia component 5
Genes (245): PAM, FURIN, HUWE1, DPYD, BMP2, PRKACB, FSCN1, GPD1L, ELAVL1, TPM1, MPPED2, HSPG2, RET, MAFB, GFRA3, TCF7, ING5, NR1H4, SOD2, ZFPM2, GRM4, POMC, IKBKE, CHD9, ERBB2, RARB, GABARAPL1, FGFRL1, CAV1, JPH2, PROX1, GPM6B, PKIA, ATM, HRAS, TJP1, SRCIN1, TRIM32, MAP2K3, HELLS, PIK3CB, MAP4K4, PRKCZ, GPNMB, GSTP1, JUN, MEF2A, MDM4, CD40, SPP1, DNMT1, ROBO1, NCOR1, TLR3, TGFB2, FADD, DEFB1, AXIN2, IRAK1, TSPYL2, RAB5A, NTRK2, SIRT6, PDCD10, KLF15, BGLAP, ZBTB4, RAPGEF2, DLL1, STX16, APP, TGM2, SEL1L, PRKDC, UBQLN1, ABL1, SIAH1, BUB1, CPEB1, IKBKB, EP300, AKT3, CTNNB1, ZNF28, SETD2, GDNF, PCBP1, ANK2, ILK, YOD1, AMFR, ADAM9, NCOR2, FASN, GREM1, EYA1, MALT1, CD44, IL6R, TIMP2, BRCA2, NR3C2, AURKB, FSTL1, ABCC1, ABCB9, FZD3, ELF4, SMARCD1, TAB3, BMI1, MYD88, ABCB1, DEDD, PLAU, KREMEN2, PIK3R1, VLDLR, TNFSF11, CXCL8, LATS2, ADCY6, ABL2, DAB2, ARF4, ARNT, LIMK1, DNMT3B, HDGF, MSC, CYP11B2, PODXL, GCFC2, TNK2, PRKCD, SPDEF, CLOCK, KIT, ATF3, HSPA8, HNRNPD, RAB13, E2F1, SPHK1, PLK1, CDKN1A, SRF, IER2, ATG7, NOTCH3, RASA1, MYLK, MRE11, SNCA, RHEB, SLC2A4, TRAF7, ATF4, FGFR2, MEF2C, MCAM, SH2B1, CSF1, HDAC1, RAD50, SNX6, STAT5B, SMAD2, SDC1, GLI3, CTBP1, BTK, SPRED2, PRMT5, ITGA11, MMP9, MAP3K8, PDGFB, SUZ12, SLC6A3, IGF2, IRS1, HSF2, PIK3CG, MXI1, TNF, LDLR, GATA6, MAGI2, IGF1, HIF1AN, NTF3, ESR2, NAIP, SKI, TNFAIP3, MAP3K14, IFI27, DAPK3, PROP1, METTL3, ZEB1, EIF3A, BMPR2, MAP3K5, MCM8, MYCN, MUC1, UQCRFS1, RPTOR, WNT3A, CYP7B1, ROCK1, MYC, OXTR, BCL6, DLC1, DMAC2L, YAP1, COPS5, KLF13, CBLB, KLF12, NF1, FMOD, EIF4G1, FGF8, TRADD, HDAC2, CASP8, CPEB4, CASR, ANXA1, PDGFC, NPC1, ACVR1B, DKK1, CD24, P4HB, NEO1, UBE2N, STC2, ANO1, STAT1, JUNB

Column: mmc5.xlsx-TotalGO-Unnamed_268
Caption: Multimedia component 5
Genes (249): LEFTY2, PKNOX1, ARL6IP5, KCNH2, NOTCH1, ZNRF3, CXCL10, PICALM, PTK2B, PROX1, LEF1, IRS1, HMGB1, CXCR4, DIRAS3, NR4A3, PEA15, IGF2BP2, PTGS2, NCKAP1, MEF2D, MAP3K7, ZFPM2, ZBTB4, PRKDC, PHF14, SUZ12, INPP5F, SMAD4, FBXW7, MPPED2, FOXP1, IL34, RAB13, CBR4, DNMT3B, MTDH, FGFR2, TNF, SDC4, HIF3A, SMAD1, MET, ACTG1, MBNL3, TGIF1, CISH, ABCA1, ITGA5, TP53INP1, YY1, RAB11FIP2, PTPRO, MYC, NUMB, CHRM1, NBN, HMGB2, RHOA, FBN2, SH3GL2, TNFRSF11A, CTBP1, CAMK2D, PIK3CG, CEMIP, GAS1, TAF10, SRGAP2, FCGR2B, STAT6, HOXA1, DAB2, PPP1R10, IL17RB, PDGFC, FOXQ1, PTPN1, GFRA3, MYO1D, ZEB1, NF1, WNT7A, PURA, ING5, MALT1, HSPA4, MAP3K12, TPM1, STC2, PIK3C2B, SOX7, TFEB, FKBP1B, BTRC, SRCIN1, HPSE, PROP1, RUNX3, ARID3A, GSTP1, PAK2, FOS, NR1H4, DGUOK, CLOCK, EPHA2, BMAL1, TNFRSF10B, ARHGEF19, RAD51, HAS2, TNFSF11, TP53, RELA, PCK1, CXCL5, WT1, LIN28B, YBX1, CSF1, PDGFA, PA2G4, DUSP10, NR2E1, ALK, TRIM11, JUN, RAD52, NABP1, OXTR, IMPDH2, ANG, VAV3, TRIM24, SND1, DKK3, TGFBR2, MUC1, PRMT5, ARIH2, AKT2, CDH2, NR1H3, COMMD1, SFPQ, ITGB1, DPYSL2, ROBO1, PRKCZ, SOCS4, PRKAA1, ROS1, NPC1, RUNX2, ZBTB11, SAMHD1, CDK3, LIN28A, NR3C2, H2AX, PCNA, CD24, ANK2, ACVR1B, IL10, TCL1A, SREBF1, PTPRD, HSF2, STAT5A, DNM1L, EGFR, DND1, PTPN11, DLL1, REST, CCNT2, MAPK7, GJA1, SPDEF, PBX3, G3BP2, MEF2C, RAD50, EPHA5, TRAF7, PCBP2, EP300, SCAI, VLDLR, MAP4K3, SPP1, TGFBR1, SP1, MAP3K1, SPHK1, SEMA4D, IKBKB, FURIN, MEN1, SOX6, ABL1, WNT4, PIK3R1, PRKCE, BCL11A, E2F5, RET, ARL15, TNIP2, FGFR1, TOB2, ARNT, KDM2B, SMC1A, IMPDH1, FGG, PDLIM5, HMGA2, ID1, PER1, MXD1, PAPPA, TREM2, EHD2, MCM3, NOS3, SRC, BACH1, BCL2L1, WDR37, IL13, NR0B1, CDK2, MAP2K1, BMP2, MTA2, GLUL, RERE, ATR, CDK1, BTK, HSPA8, DEFB4B, TNFRSF12A, CRKL, FGB, IFNAR1

Column: mmc5.xlsx-TotalGO-Unnamed_269
Caption: Multimedia component 5
Genes (246): MYO10, CD274, RICTOR, BMP6, OLR1, CLOCK, CCL20, IL32, CCNE2, MAP3K5, WNT4, TTK, SREBF1, ARID4B, ZFP36, PRMT5, PTK2, MATR3, EMP3, CCR6, PIM1, CCN1, MAGEA2, IL6, PLS1, GAS1, TFRC, GSK3B, IRAK1, TAB3, CLU, SHC1, PKNOX1, ERBIN, FOXJ3, CXCL2, RCOR1, CTNNB1, EIF4A2, SPRY1, DAXX, CDC42, FOXP3, MCM3, ASZ1, TP53, CCNA2, CYBB, MEF2D, VEGFC, YOD1, ROCK1, NPAS3, ITCH, MECP2, CBX4, KDM5B, TGFB2, ARNT, VAMP2, CASP7, MMP3, PPM1D, SPHK1, FMR1, SIRT6, ARF4, THRB, EZH2, SSRP1, DOCK5, ATF4, YES1, DVL1, MEF2A, CCR1, PAM, PRKDC, NR5A2, MAPK8, XRCC5, CYC1, WT1, TERT, JARID2, MAP3K9, STAT5A, PTEN, WNT1, RAB12, ATG4C, PDGFA, NLK, BNIP3L, PRKCD, EDN1, ACVR1, CXCL8, S100B, CRIP2, GATA6, PDGFC, BTK, UBE2C, ANXA1, RBBP4, RELA, PLXNB1, NF1, HMGB1, DNMT1, FAS, MAP3K12, PRDM1, DEFB4A, ERBB3, CHUK, SMAD3, P4HB, HDAC8, IL13, TP73, RTN4, ULBP2, HIF1A, DNMT3B, MMP14, TBXT, ERN1, PAK4, AXIN2, SDC4, BMP2, ACTB, REST, PCGF2, BRCA1, CASP8, AIP, ADAR, DUSP10, PDE4B, CYP19A1, NCOA1, ADAM12, ELMO2, LGR4, HSPA8, MYB, FGF2, AKT2, AKT1, LEFTY2, SETDB1, CDK16, GLUL, BBC3, DRD1, CD44, FOXN3, SOX2, DDIT4, RUNX2, FGFR2, YAP1, MGMT, JUNB, BMF, SPRY3, SIRT7, PAK2, BNIP3, PCK1, SPRY2, HLA-G, MN1, SMAD1, ZNF217, ANAPC1, MTOR, ESRRA, RUNX1, LEF1, NOX4, RHEB, ING5, PPP2R1B, MEF2C, DYRK1A, FASLG, CTNNBIP1, COL5A2, SPRED1, MACC1, GJA1, EPHA5, E2F3, STK4, TLR4, ATF3, CREB1, VDAC1, NR2E1, EHD2, HNF4G, EGFR, HNRNPA1, CBLB, BDNF, BCL11A, ZFP42, LIN28A, RERE, PDLIM7, PRKCB, KDR, PTPN2, XIAP, FOS, BASP1, RYR3, CXCL12, CDX2, CAMK2G, TRAK1, MSC, HDAC2, DAPK3, HTR2C, DNM1L, IGF2BP1, DKK2, SH2B1, POU4F2, SOX5, UBE2A, SYK, TOPORS, CASR, SETD2, CPT1A, MAP2K7, TRIM71, DICER1, BCL6, E2F1

Column: mmc5.xlsx-TotalGO-Unnamed_270
Caption: Multimedia component 5
Genes (238): DNAJA4, CYP2J2, NPNT, STOML2, MICA, DLC1, TLR3, ARHGAP19, ARNT, PROX1, KCNH1, GDF5, CBX4, NOX4, PA2G4, CDK6, TXNIP, ZNF513, BCL11A, DVL1, MAP3K14, TET3, ETV1, TET1, GPM6B, NET1, FANCA, ZEB2, CXCR2, TGFB2, COL1A2, BTG2, PPP2R2A, FZD5, CPEB3, CAMK2D, FOXO1, CXCL10, HIF1AN, RUNX3, MTA1, TAB3, IL17A, UHRF1, PRKCE, UBE2A, BTK, PRKCH, NTRK3, BCL10, HAS2, CDK16, PRKCB, MASTL, IKBKE, PTGS2, NOD2, PIKFYVE, SFRP2, STK4, CBR4, SLC6A3, RFX6, HDAC1, IL6, CTNNBIP1, LEFTY1, SATB1, RHOA, SMN1, GPNMB, CCNT2, SOD2, KSR1, NCOA3, PAM, FBXW7, STAT5A, GLUL, PDCD4, HDAC2, CXCL12, CD24, STK11, ERBB2, ETS2, PRMT5, GPC3, CKAP5, PAK2, VEGFA, TRIM8, TLE4, E2F1, NABP1, UCP2, GATA3, SOCS1, MT-CO2, RYR3, STAT6, RNASEL, TIA1, TP53, NEDD9, TAB2, NR4A2, KLF11, IRAK1, MUC1, ING4, S100A8, FCGR2B, HNRNPU, RHO, PRKG1, MAP3K1, BMP6, THRB, AURKB, RORC, NR1H3, CTNNB1, MAP3K7, RASSF2, MTDH, BTRC, TBC1D9, PRKAA1, SPRY2, POLR1H, SMARCA4, ENG, BMAL1, CERS2, DDR1, CADM1, TFEB, ATG16L1, ABL2, CARD11, CXCR4, PITX1, TCF3, TPM1, SLIT3, TCF7, WWC1, FOXG1, PIM3, LASP1, APP, HOMEZ, POMC, CDK8, TNF, HOXA9, DYRK2, IGF1, PRDM1, CXCL2, SMC1A, CLOCK, RPL11, ITGB3, XRCC5, GRB2, TRAF6, USP13, HNF4A, EGF, STAT1, SMAD4, PAK1, CAPN6, CDC25A, CCR6, DNMT1, VMP1, RAB14, YY1, BAX, KLF12, EZH2, CASP8AP2, RAC1, MALT1, BMP7, LLGL1, CALCR, PTPN1, TGFBR1, SOX2, CSNK1A1, JARID2, COMMD1, RET, BCL6, RAN, ZNF561, ATF6, CLU, BNIP3, BCL2, ECM1, PAX8, IMPDH2, PDLIM7, CCND3, HDAC4, EPAS1, TGFBR2, ARL15, TNIP2, EIF4G1, SIRT6, SKI, PTPN2, TERT, FZD7, FGG, ELMO2, SPRED1, AKT1, PIK3R1, ZNF611, NPAS3, TNFSF12, ADAM9, FOSL1, CDKN2B, ABCB9, SPRY1, PTP4A3, LOXL2, RB1, ABL1, SND1

Column: mmc5.xlsx-TotalGO-Unnamed_271
Caption: Multimedia component 5
Genes (237): FCGR2B, APAF1, ABCB9, MAP3K1, CLU, CHD4, IL10, TAB3, ARID1A, HIF3A, ZFPM2, NR4A2, CPEB2, CLDN10, CDC42, TICAM2, S1PR1, HSPA4, KLF11, HIPK3, CRTC1, PAK4, TREM2, BASP1, KAT2B, MAPK3, BRCA2, PHF14, TLR4, PRKAR1A, OSBPL6, SNAI2, RAC1, RNASEL, TNFSF11, RAB1B, PAX6, TP53INP1, TF, GLI3, PKP4, MAP3K7, EPHA2, PGR, WNT7A, NEFL, CCN1, ERBB4, RBL1, CTNNBIP1, IL12A, MAP3K5, NSD3, RCAN1, JAZF1, HDAC2, TOPORS, PICALM, YBX1, TBK1, PAX8, HTR1B, VDAC1, PTK2B, ITGB1, IL1B, TERT, ANK2, MEN1, SRF, POLD1, PROX1, SMURF1, PBX1, POMC, ITGB3, RCOR1, FGA, BMP1, ESRRA, SMAD4, NFATC3, HPGD, TNFRSF10B, HTR2C, PRKACB, PDIA3, WDR37, ACVR1B, IGF2BP1, ATR, NR1H4, SEMA4D, KLK6, STAT5B, SOD1, HNRNPD, TNFRSF12A, NTRK2, FOS, KLF4, EDN1, MTOR, STAT3, NCKAP1, RPTOR, MYC, IMPDH2, MYLK, HIPK1, SMAD1, TNFAIP3, WWC1, SKP2, GADD45A, ARHGAP12, BMI1, PIK3CA, MALT1, TCF7L1, SP1, KCNH1, CCN2, ARID4B, DOCK5, CADM1, SCAI, TRAF6, RAPGEF2, AMFR, MMP3, ARHGEF2, TTF1, S100A8, DMAC2L, JAK3, MEF2A, C1QTNF9, UPF2, MEF2C, PIK3C2A, SREBF1, FOSL1, DICER1, COL4A2, ITGA6, RARB, MEIS1, RPS7, PSMD9, CDC14A, HNF4A, HK2, PKD1, CXCL10, CHUK, DAXX, BTK, LEFTY1, MET, SKI, COPS6, ROBO1, SRGAP2, MMP14, FGF8, SNCA, EZH2, AGO1, MXI1, ERBB2, CD40, BMP7, SMAD3, PIK3R1, WNK1, IL18, HNRNPU, AKT2, NR4A3, KLF13, BMAL1, HMGA1, SOX2, GCFC2, ARHGEF19, POU2F1, CCND3, COL4A1, ADRB1, CEMIP, FGF11, BRMS1, PDHA1, SH3GL2, DDR1, PPM1A, LRRFIP1, FOXP1, GREM1, BMPR2, XRCC2, PCBP2, MATR3, SHC1, RET, FOXO3, UBE2N, FGFR3, PSAP, RTN4, CYP2C8, PTGS2, MBNL2, SH3PXD2A, JAK2, CSF1R, CXCR4, STOML2, HIF1A, LPL, TBXT, RDX, NR0B1, IFIT2, COL5A1, NPAT, FOXM1, EN2, TGFBR2, TAB2, VAV3, RASSF2, DNMT1, CDK19, FBN1, PLXNB1

Column: mmc5.xlsx-TotalGO-Unnamed_272
Caption: Multimedia component 5
Genes (239): DOCK3, TACC1, TGFBR2, VLDLR, SLC26A3, ESR2, ABL2, KMT5A, ILK, FGF7, RUNX1, FASLG, PKNOX1, SPRY3, PDHA1, BMPR1A, SETDB1, BNIP3L, BMP1, KDM2B, CTCF, BCL10, SMN1, YAP1, PTPN11, NF1, SLC16A1, INTS6, RELA, SOD2, PPP2R2A, JAK1, PURA, TLR7, DDR1, PODXL, PCK1, FXN, FOXJ3, PRKCD, TNF, GLI3, SNCA, PER1, CCL5, PITX1, MAP3K1, S100A9, IRF9, APOA5, ANK2, PDGFB, BAX, NOS3, RPTOR, GATA3, MAGEA3, MAPK7, FADD, SIX2, ABCB9, DEDD, WT1, DDAH1, ZEB2, WWC1, SLC6A3, HNRNPA1, HIPK1, PPM1D, MAP3K5, DKK2, TGIF1, TAB2, PTGS2, HOXA10, TAF9B, CXCR4, ABCA1, SOCS1, COL3A1, NR4A3, TET2, NBN, UBA7, ABCC2, GADD45A, GRB2, ATM, NTRK3, NPAS3, BCL6, STAT1, BASP1, SMARCA4, COMMD1, HPSE, TERF1, AR, PROS1, ATF3, TNK2, PLXNB1, IFI27, NRP2, ACKR3, EYA1, XRCC5, MMP9, CHRM1, CDK1, E2F1, SATB2, AKT3, ARHGEF2, CRTC1, TRAF6, STAT6, HDAC6, ITGB1, HNRNPU, PCBP2, MYC, PPM1A, FZD3, NFKBIB, SEMA4D, SREBF1, PTEN, MXD1, GNAI2, PIK3CG, CTBP1, BACE1, TCF21, CRIM1, MAFB, ADCY9, PSME3, IRF7, TGIF2, SMAD4, TNFSF13B, ZBTB4, ANAPC1, RHOA, IL6R, NPNT, DMD, DDIT4, ROCK1, NCOA1, TYMS, EGFR, MYLIP, ALOX5, PIK3R1, EDN1, ZNF254, CDKN1C, TREM2, CYP11B2, HRAS, RBAK, SFPQ, MAP2K1, KLF4, JUNB, ERCC2, PIKFYVE, HDAC8, MYD88, CEBPB, CSF1, PPP2R5E, PTCH1, CYP2C19, TERT, ING5, BID, DICER1, SOCS3, PDCD10, IL1B, DNMT1, FOSL1, ABCB1, RET, SDC1, CREB1, NLK, EED, HIPK3, CAV1, RAD21, ZFP36, TOPORS, CCL20, FOXO1, TRAF7, STOML2, MAP3K12, SOD1, PLAG1, NOTCH1, MATR3, NODAL, MECOM, TP73, CCN2, ARID1A, ADAM9, EEF2K, DOCK5, PTPN9, ETS2, CCDC88A, FRAT1, DOCK4, ENG, MET, CD8A, IL12RB2, VMP1, HDAC2, LRIF1, CAMK2G, CNR1, DAB2, FMR1, STIM1, GRIA2, FGB, SLC2A4, MEIS1, FOXO3, RERE, DAPK3, RASGRP1

Column: mmc5.xlsx-TotalGO-Unnamed_273
Caption: Multimedia component 5
Genes (244): SNCA, MYLK, TP53INP1, COL4A2, ELF5, CAV1, SOD3, DNMT1, CPT1A, AKT1, TNFSF13, MSC, HNRNPA1, RAX, RELA, BECN1, IGFBP3, ESRRA, GNAI2, PRKCE, CAMK2D, CDK19, PKD1, MTA2, BMAL1, CBR4, HOXA1, TLR7, ROBO1, IGF2, SNX6, CYP8B1, RICTOR, CLU, COL3A1, PAX6, PDIA3, PPP1CC, EPHA5, ATF6, CPEB2, SREBF1, ANXA2, ARHGAP5, WNT3A, P4HB, IRF7, AR, FZD3, HRAS, AXIN2, ASF1B, SPDEF, PDCD10, FOXE1, TRIM24, BRCA2, REL, KCMF1, MN1, DEK, EZH2, SLC6A3, CDC42, ATG16L1, MAP3K8, TET1, PDE4B, GPM6B, EN2, DNMT3B, CCDC88A, MYCN, STK40, PURA, PIK3CG, BMP2, SELE, TDG, PRKCZ, HAS2, CA2, CTNNB1, CEMIP, XIAP, MRE11, FGB, FASLG, MAPK8, INPP5D, PIM1, BDNF, PTK2, EED, RABEP1, OTUB1, WNT1, HNRNPD, DMAC2L, JAK2, PRKD1, BCL10, BGLAP, BCL11A, RAC1, INPP5F, ADAM12, TIMP3, CHEK1, PADI2, NR1H4, AMOT, IKBKB, NOD2, HIF1A, TGFBR1, DMD, CDKN2B, LPL, SIX2, IGF1R, ARPC5, TSEN15, ZNF217, HMGA2, SP7, MSI2, CARM1, ITGA11, PRKACB, PRKAR1A, CERS2, ITGB1, CARD10, PRKCB, IRF5, DDIT4, ISCU, PTGS2, ITCH, SOCS6, STAT1, NF1, GLUL, DAPK1, GREM1, RAN, SET, DICER1, PSIP1, PIK3R1, E2F1, PRMT5, PLAUR, PPARA, FOXO1, PGR, TFAP2A, PBX3, ANK2, TNIP2, BID, PPM1D, ATG4C, CHD4, CTNNBIP1, DEFB4B, KLK6, SPP1, CREB1, RAB5A, SRCIN1, CCL5, MEF2D, ABL2, SOX7, ETS2, CD151, S100B, NTRK2, DKK3, SLC1A1, FZD6, TNFRSF11A, STAT5B, SRF, MXI1, ABL1, SMAD3, RAPGEF2, MAP3K5, PRKAA1, XRCC2, CBL, PCBP1, MYC, CAMK2G, PRKDC, SFPQ, SHC1, NKX3-1, TGFBR2, TRIM32, TPM1, UPF2, DNM1L, MAP4K3, FURIN, SLC1A2, SLC11A2, SMAD5, DR1, HOXA10, TEX261, HTR1B, STOML2, SOCS3, TP73, DAB2, LRIF1, DNMT3A, ACVR1B, FBXO31, KIF26B, TOPORS, ZEB1, PEA15, PIAS3, RAB1B, ATAD2, SATB1, PKNOX1, PDGFB, SKI, ZBTB4, FGF2, ERBB4, HTR2C, NFIA, PRDX3, IFNGR1, CXCR6, FOXP1, CDKN1A

Column: mmc5.xlsx-TotalGO-Unnamed_274
Caption: Multimedia component 5
Genes (234): SRC, MEF2D, TRAF6, L1CAM, HSPA1B, TAF9B, LEFTY1, ARIH2, FOXO3, IRF7, CYP11B2, PLAG1, HDAC1, FOXO4, MTOR, SCO2, STAT5A, COMMD1, TLR3, HSF2, IRF5, COL10A1, DLC1, MICA, ANXA1, GOLT1A, EIF4A1, PRKACB, XPA, NBN, PLAUR, PRPS1, CDKN1A, MUC1, ESRRA, LDHA, CYP7B1, COPS6, BMP7, EGLN1, NTRK2, RAB10, CCN2, RAN, CDK1, DNM1L, DR1, CDKN2A, TRIM11, RBL1, ARL6IP5, PIAS3, JAK2, ARID2, PIK3R1, TFAP2A, RASSF2, CXCL10, IL13, CDK6, PRKAA1, JAZF1, RHOC, APOA5, BECN1, SDC4, MATR3, MSC, KLF11, LATS2, ERN1, SPHK1, BCL6, AGO1, TRAF7, ZNF254, KDR, CCR6, PKN2, ITPR1, VEGFA, KLF12, AIP, PPARA, HIF1A, NCOA3, PRKCD, SIVA1, METTL3, FBXO31, EFEMP2, FGFR1, PAK1, PRKCB, VIM, TMEM92, NCOR1, SFPQ, ADAR, PTK2B, FZD3, ACKR3, IGFBP3, NOS3, BTK, DYRK1A, BMP2, MCC, SOX2, SOX6, ENG, SKI, CXCL2, HAS2, CEMIP, CCDC88A, GREM1, NEDD4L, PAK4, STAT1, IRAK1, S1PR1, ASF1B, NOTCH3, G3BP2, NOTCH1, PBX1, PDE4B, CASP8, TAP1, SETDB1, ETV1, TNKS2, IL6, WT1, FLOT2, MET, PRKCE, ATF6, IGF1, DAPK3, QKI, IL34, IL12RB2, CREB5, ELF4, NR1H3, MCM3, MSLN, TRIM32, NPAS3, MGMT, DAPK1, MAP3K5, ARID1A, TYMS, PDGFB, DVL1, DYRK2, ITGA5, ARHGEF19, CLOCK, FOXG1, PRKDC, BGLAP, TBC1D8B, FZD5, N4BP1, TWF1, MAP2K3, TRIM68, GRB2, PPARG, MITF, NRP2, IMPDH2, BRCA2, SOCS2, NCSTN, MMP1, HUWE1, FOXM1, S100A9, PCBP2, DNMT1, EFNA3, ANKH, FYRD1, SLC33A1, FOXN3, MTFP1, EPHA2, ITGA6, ATF3, COL4A2, NFATC3, BCL2, CASP3, UBE2C, SYK, TOPORS, PDGFC, SNAI2, ACTB, PTPRD, GLUL, MTA1, TGFBR1, TCF12, MTSS1, SDCBP2, HDAC4, CCNA2, RFX6, EP300, TNFRSF12A, CAV1, MCAM, SH3GL2, HNRNPD, TGM2, NR2E1, BAX, APAF1, ELN, TGIF1, POU4F2, MXD1, SMAD3, MALT1, JUN, MEF2A, ZEB1, HMGA1

Column: mmc5.xlsx-TotalGO-Unnamed_275
Caption: Multimedia component 5
Genes (232): KIF1B, BCL2L11, FEN1, FZD7, STAT3, INPP5J, CSF1, FBXW7, ZFP36, LHCGR, IL10, PRKAR1A, MAFB, SETDB1, RPS6KA4, TACC1, NOTCH1, CD24, NR1I2, ATG4A, TRAF4, RAB1A, HOXA9, CACNB3, AURKB, FOXN3, PRKCZ, TOPORS, NTF3, CLOCK, KDM3A, RPTOR, PRKCB, PIK3CG, HIF1A, ZNF652, IRF2, CTNNB1, MAP3K14, NCOA1, BAG1, TTF1, VSIR, IL6R, WNT1, CASP8, OLR1, TERT, MEF2C, PTPN9, TRIM11, SLC11A2, RAD51, TRADD, STAT1, SP1, PTPN1, CHUK, PHF14, BMAL1, SND1, DIRAS3, ESR1, XRCC2, HIF3A, THRB, VEGFC, RAC1, RND3, NOTCH3, CDK8, COPS5, FGF2, MTOR, RBBP8, GRM4, DNM1L, CLTC, RAN, ASZ1, SPRED1, HOXD8, SOD2, IMPDH2, HMGCR, PTK2B, FGFR2, WNT3A, BNIP3, TNK2, RECK, MAGEA3, YWHAG, PDCD4, ANLN, IRS2, TNIP2, S1PR1, PTHLH, HRAS, CREB5, VEGFA, CERS2, MAP3K12, MYB, FKBP5, SLC1A1, CHD4, ID1, SLC2A1, MAPK7, SLC16A1, JAK2, BAMBI, PURA, FGFR1, ACTB, NPNT, AKT1, YAP1, ERBB4, LGALS9, EYA1, MEIS1, ITPR1, PEA15, IRF5, CACNA1C, CDH5, PSME3, SOD3, KLF13, DGUOK, MEF2A, FZD5, TRIM68, CPT1A, ACSL1, PRKDC, ATM, TNFAIP3, STK4, DAXX, EFNA3, ABCC2, BASP1, RPS7, MED13, CAMK2D, RFX6, NR1H4, TLR7, ZNF254, MAP3K9, CCN2, MRE11, IL12A, SPHK1, CDC7, TCF4, CCNA2, FOXO3, BECN1, PKN2, GLUL, COL3A1, RARB, HMGB1, CXCR2, SATB2, COL5A1, ZEB1, TNFRSF10B, MEF2D, GDNF, NLK, RUNX2, SMURF1, NOD2, ARF4, TBXT, TET1, TFRC, TGFBR2, PIM1, APOA5, TNFSF11, ARID3A, EHD2, IL25, CCNL1, SLC1A2, RAB1B, PTPRD, STOML2, SSRP1, TCL1A, IRF4, PGR, MMP14, ALK, ATG7, NR2E1, CCNE2, PROP1, BRD7, STAT5B, CTHRC1, CALCR, TGIF2, CARM1, ABL2, OXTR, DNAJC27, LCOR, NOB1, NR0B1, CD44, PTP4A3, NCSTN, METTL3, CAMK2G, RAB27A, NKX3-1, IFT88, TGM2, ITGA6, SRC, SLC2A4, SKP2, LEFTY2, MCL1

Column: mmc5.xlsx-TotalGO-Unnamed_276
Caption: Multimedia component 5
Genes (233): CEBPB, S100A9, DRD1, NR4A2, PIK3CG, C1QTNF9, NFIA, FOXC1, COPS5, MSC, PTCH1, KCNH1, DDIT4, MYO1D, DOCK5, NSD3, BRCA1, FSCN1, KLF4, N4BP1, MAPK9, IDH1, PDGFC, PAK2, FOSL1, CHEK1, ITGB3, LDLR, TET3, ZEB1, PIK3C2A, RASGRP1, PTPN1, SHC1, HSPA1B, SFRP2, MTOR, CYLD, E2F1, HOXA1, YAP1, TOB2, SREBF1, MYLIP, TCF7L1, NCOA3, IFI27, CXCR2, MTA1, HLA-G, NLN, APP, IL18, RBBP8, GPD1, MMP14, HELLS, KMT5A, PEA15, S1PR1, CREG1, TET1, COTL1, SYK, TNKS2, MALT1, ZBTB11, PIEZO1, ARNT, HOMEZ, SPDEF, ASZ1, IKBKB, PTEN, RAB5B, CBLB, PRKCD, PAK1, SMAD3, DLL1, RASA1, ADCY6, ITGA5, SOCS2, FOXP3, PAM, CDK6, KDM3A, FOXO3, PRMT5, FGFR2, MECOM, JAK2, PLXNB1, ERGIC3, ARID3A, SETDB1, HDAC6, CACNB3, MAPK8, EYA1, NAIP, PLAG1, ESR2, CERS2, ACVR1, DKK1, YWHAG, TOPORS, CCN5, ILF2, ACKR3, MED13, USP13, CDK3, EGLN1, SOD2, MYC, GABARAPL1, ZNF652, SMAD5, ULK1, TWF1, TNF, RARB, ADAR, SFPQ, ILK, ECM1, STOML2, PSIP1, IRAK1, CD274, SMAD4, TGFB2, RAD51, JUNB, CAV1, CAPRIN1, FGF8, CDH2, S100A8, BMP2, TCF7, PBX1, RUNX3, ATG5, SLC1A2, LCOR, IL34, NOX4, PDGFA, TRIM11, HDAC4, KIT, PBX3, APAF1, GPR85, IL17A, PPARA, LLGL1, P4HB, DNMT1, GADD45A, SLC16A1, CDK8, TP73, DAPK1, ARHGEF2, ANG, REL, LGR4, KLF15, CCL7, DPYSL2, STAT1, NR4A3, ITGB1, MAP3K12, CKB, ABL1, UBE2N, CHD4, SRC, ATR, TTF1, RAN, TERT, ALK, PDCD10, TNFSF12, PTPN11, DNMT3B, ACSL4, WWC1, PURA, DNM1L, BMPR1A, BTK, DUSP10, JPH2, CSF1R, CASP3, AURKB, SSRP1, TNFSF11, MATR3, TAF10, REST, IL6R, ABCC2, LOXL2, ETS2, MAP3K1, PRKCB, MRE11, BMP1, TNFSF13B, FLOT2, ATG7, CCL5, MYL9, PCNA, CALCR, TP63, SMARCA4, PCK1, AKT1, NRP2, ELF5, FGA, MAP2K1, SOCS1

Column: mmc5.xlsx-TotalGO-Unnamed_277
Caption: Multimedia component 5
Genes (231): PIM3, TTF1, ATF4, PTK2B, SSRP1, ATG5, FGF11, GPD1L, NFATC2IP, BECN1, DNM1L, ANLN, RAB1B, DNMT3A, BMF, GRB10, BMP2, ILF2, SMAD3, VIM, SETD2, CTNNB1, MTFP1, PTK2, CXCL12, PER1, S1PR1, ESR2, TGFB2, XRCC2, ASZ1, PRKAA1, ARNT, SOCS6, HDAC6, CACNB3, FURIN, TRAF4, NCKAP1, ACVR1, NKX3-1, FZD5, RUNX3, MYB, DMD, SFPQ, EZH2, TERT, WNT1, TFEB, ZNF652, BACH1, MAP3K12, ZEB2, TNK2, LRIG1, NFIA, RASSF1, INPP5J, PRKCD, CASP8, STAT3, DUSP10, PPP1CC, BNIP3, CDK2, CD44, FOSL1, BDNF, NR4A3, GFRA3, IGF2, PRKACB, ATG2B, ILK, CCND3, MYC, TRIM24, PAK1, COMMD1, PAX6, REST, PRAP1, JUN, NPAS3, FRZB, BRD7, LEFTY1, TRAF3, ZBTB4, IL6, TRAF6, APP, NSD3, CASR, FOXO4, NR2E1, MECP2, AR, GATA3, EIF4A1, ALCAM, GATA6, MMP9, AXIN2, S100A9, SYK, BMPR1A, ELF4, CCDC82, PPARA, LAMC2, IRF5, PRKCH, PICALM, PLK1, FOXN3, SIRT7, ITGB3, ATG4D, KDM5B, MMP16, TERF1, MALT1, CREB1, ING5, HNRNPK, RAX, DUSP2, FGA, RBBP4, IDH1, ZEB1, MEIS1, YES1, FEN1, AGPAT2, SND1, CXCL2, RHOA, JPH2, MTSS1, ISCU, CREB5, DVL1, EIF4A2, HMGB2, PTCH1, CXCL8, SKP2, FGFR3, SMARCA4, ERCC2, JAK1, NFIB, KDM4A, COL5A3, CEBPB, ANXA1, JAK2, COL1A2, HDAC2, TM9SF3, EPAS1, PCBP1, DKK1, IL17A, FGF8, BTRC, ATP4A, PIK3CA, WNT7A, IL10, ANK2, NPAT, TOPORS, TWF1, SP1, SKI, PDCD4, CACNB2, ARHGEF2, TLR4, FBXO11, PTPN2, CHD9, CENPF, IL6R, APAF1, CRIM1, FKBP1B, LGR4, FOS, BRPF3, NR1H4, WT1, RAD51, BRMS1, SRCIN1, FANCA, CARM1, LPL, PAX8, ACVR1B, E2F2, ULK1, TAF10, AXL, IRS2, TCF7, GREM1, PLAUR, VAMP2, PTEN, VEGFC, CXCR4, PROS1, IKBKB, CRTC1, LDLR, KCNH1, QKI, AKT1, MITF, SIX2, SUZ12, ZBTB11, PSAP, RBL1, CNR1, TMEM64

Column: mmc5.xlsx-TotalGO-Unnamed_278
Caption: Multimedia component 5
Genes (236): GLI3, IGF2, EZH2, RORC, AKT1, BDNF, ARID2, CHUK, TFEB, GNAI3, CD40, PRKD1, RAB1B, CCL20, FASN, IGF1, E2F1, PCBP1, UPF2, NPAT, CDKN2B, AXL, CXCR4, HOXA9, PIM1, TGFB2, STAT5A, MEN1, VEGFA, GSK3B, SFPQ, CDK1, FOXO3, HSPA8, BACH1, BIRC5, PATZ1, LDLR, CCNA2, RPTOR, DNM1L, PTK2B, ARPC5, TLR4, SREBF1, MYCN, CPEB1, SHC1, FCGR2B, LIN28A, NEDD4L, TNF, EDN1, TNK2, TOMM20, DRD1, PBX2, LIMK1, TRAF6, PIK3CD, CCNT2, CCNE1, MAP3K5, SOX2, MATR3, PCK1, TLE4, AQP4, CXCL8, COPS5, ARID1A, ZFP36, TAB2, BASP1, ERBB3, CTNND1, ADCY6, CENPF, MTA1, SET, S100A8, PURA, SP7, KAT2B, NCOA3, ABL1, COTL1, ICAM1, PAK1, DEFB1, ACTG1, ATF3, BCL2, CEMIP, SNX6, CTCF, NR4A2, TNFSF12, ACKR3, ZNF652, HUWE1, GPC3, DKK2, FOSL1, IL6, MECOM, CADM1, EIF4A2, DMAC2L, MET, NEFL, CDC42, ADAMTS6, TCF12, TAF9B, HNRNPA1, PTEN, DTL, PIK3R1, ARHGEF2, HDAC6, TREM2, SIVA1, BMP2, TRPS1, BTK, BECN1, STAT6, RARB, CD226, INPP5J, PRDM1, CAMK2D, NR0B1, TRIM24, GJA1, HNF4A, FZD6, TACSTD2, TNFRSF11A, JUN, MTSS1, MAP3K9, RUNX2, WNT4, RASA1, NTRK3, BNIP3, PDLIM5, JAK3, CDC7, MDM4, MASTL, RYR3, CYP11B2, HOMEZ, YWHAZ, LATS2, ANK3, TNFSF13B, AKT2, EIF4G1, LGR4, HMGA2, RAB13, SPP1, CRKL, HOXB3, MEIS1, SLC7A6, IL1B, FSTL1, MAP4K4, NAV3, SNX19, ETS2, E2F2, CSF1R, ITCH, ERCC2, DHFR, CDX2, ANO1, NPC1, EGFR, TICAM2, ITGB3, ARF4, MAPK7, FOXP1, GNAI2, ROS1, ATM, MYLK, APP, ILF2, UBE2N, CDKN1A, ADCY9, SSX2IP, CYP7B1, CD44, DAXX, ATG4C, PROP1, GATA3, GREM1, SOCS1, FOXC1, PSMG1, PPM1D, NFATC2IP, CDKN1C, ILF3, ING5, RHOB, TIAM1, RAB10, CXCL10, IRF5, FEN1, COMMD1, MAD2L1, SLC2A4, HDAC1, ITGA6, CDK19, INHBB, PPIB, CD276, ZNF28, EPAS1, CLU, PAK2, MT-CO2, PTPN1
